Paper: PMC8417722
Source: Rummagene, which extracts columns of genes from supplementary tables. Genes are given as human symbols even where the study used another organism, and not in the table's order.

Column: Table_2.XLSX-mga_all_damaging-GENE
Caption: broader, functionally meaningful association patterns to emerge. The top association (see Table 2 and **Supplementary Table 2**)  Click here for additional data file
Genes (76): ITGA4 USP19 MTPAP MROH6 TRIM15 PLEKHG6 MTFR2 FUCA2 TET3 WAC FBXO5 CROCC ABHD16A ADAMTS3 FAM167A DNAAF19 PSMC1 ALPK2 PBXIP1 ALKBH8 ZNF692 MYO15A SUPV3L1 PER3 SEL1L2 SPTB BLTP3A RAB3IP SYNE1 MS4A7 PRR13 RNF212B LCA5L SHROOM3 DHX37 CHRNB2 CAT DSC1 DCSTAMP IQCN TMEM131L FAM219A SPG7 MEGF8 SLC47A2 ZFYVE26 RTP4 SLC44A4 ERMARD VWA7 TRIM31 ZNF395 CDHR3 KIRREL2 CFAP74 ZNF426 PSMA5 KARS1 MLLT6 ARHGEF6 SELENOP RRM2B ZNF174 ECSIT TEKT1 GLE1 CFAP69 SYCP1 NR1I3 GPR142 GLYAT CRISP1 ERICH1 PITRM1 TMEM38B MCM9

Column: Table_1.XLSX-mga_all_candidate_genes_19_2088-GENE
Caption: from 19 genes were tested for association with epileptic seizure (see Table 1 and **Supplementary Table 1**)  Click here for additional data file
Genes (6): CASR CACNA1A RBFOX1 SCN1A GABRG2 GABRB3
